Paper: PMC5355108 (part 3 of 4)
Source: Rummagene, which extracts columns of genes from supplementary tables. Genes are given as human symbols even where the study used another organism, and not in the table's order.

Column: oncotarget-08-13413-s006.xlsx-A-1550_SITES-Gene_names
Caption: LC-MS/MS. A total of 1550 N-glycosites were identified, which mapped to 749 protein groups (**Supplementary Table 5A**)
Genes (722): PTTG1IP, ENG, IL36R, MICA, EMC1, GXYLT1, ITGB8, SLC3A2, SIDT2, BCAM, CD274, NAGLU, CCDC126, LRP12, HYAL2, CEMIP2, SIRPA, GPC1, GPR39, CD63, LAMP3, PACC1, COL2A1, NOG, PLAT, NPC2, EFNA5, LSAMP, CADM1, BMP1, NBL1, HLA-DRB1, OLFML3, PLOD2, ABCA3, ERBB2, SEMA7A, PCDHA6, FBLN2, TMEM63C, ENPP1, SLC2A13, ANTXR2, GGH, NID2, HPSE, MME, LAMB3, SMPD1, PLBD2, GPR176, IGSF3, FLT4, PCDHGC3, FZD9, PODXL, CD276, GALNT1, GUSB, EGFR, TPBG, SLC8B1, RNF13, HSPG2, NEU1, CLN5, ST3GAL4, CLDN12, CNNM2, CD70, ADGRG2, SORT1, PGAP6, TENM3, PLTP, C1QTNF3, FUCA1, SLC35A5, CTSA, TMEM67, CTSD, TWSG1, YIPF3, TSPAN6, JAM2, ENTPD4, LRP10, PLAU, TTC17, PPIB, MFGE8, NCAM1, PLXNB2, TFPI2, ACE, ALCAM, TMEM245, LAMB1, LNPEP, PSG9, VASN, PCYOX1, P2RX4, OPCML, ACP2, ANGPTL6, BDNF, EFCAB8, PVR, F11, DPP7, TOR1AIP2, TNFRSF1A, LRPAP1, SLC22A5, LAMA1, OGN, LRP1, PLOD1, TMUB1, TM9SF3, SIL1, SCARA3, ACTB, STS, ARSB, PTK7, L1CAM, SLC2A4, TMEM131, MRGPRF, LOX, MCOLN1, ADAM19, ERBB3, TMEM106B, C11orf24, HEXA, CLMP, GLG1, MET, FKBP7, GDPD5, SPINT2, DCBLD2, FAT4, ALPL, ITGB4, CPQ, GGT7, MAN2B1, PCDH9, MELTF, SLC6A17, LAYN, ST6GALNAC4, LAMC1, CRIM1, DSC3, ENPP4, PRSS21, POFUT2, CNNM4, BGN, DPYSL2, THBS2, FGL2, ESAM, C1orf159, PLVAP, ADGRA3, APLP2, LTBP4, B3GALT6, SEMA3C, PTPRJ, TNFRSF21, SLC26A2, NECTIN1, POGLUT3, SHISA9, CTSL, CEACAM1, NCR3LG1, TMEM200B, CD83, CORO1C, PTPRF, SEMA3D, CPVL, KIRREL1, ELFN2, PIGR, MICB, LY75, MSLN, PEMT, CANT1, PRCP, SUSD1, SLIT2, IL1RAP, IKBIP, ITGB1, ATP6V0A1, FGFRL1, CLN3, INSR, HEG1, SLC39A14, GRIA2, CLU, PLPP1, THSD1, SLC11A2, GGT1, PCDH7, PODXL2, ECE1, EFNA4, CACNA2D1, PRKCSH, EMC10, SEMA4C, TM2D1, EPHB3, STT3B, CHST7, SLC36A4, ATP6V0A2, FMOD, NPTXR, NEGR1, MMP1, DSC2, FGFR3, TMTC3, CADM2, FAS, CPM, TFRC, SGCB, IGDCC4, ERO1B, ABCB1, SPPL2B, EFCAB14, NEO1, COL6A1, SERPINE2, IFNAR1, IL6ST, PIP, LRP4, EFNB1, PLXNA3, PPT1, ATP6V0E1, LDLR, HYOU1, SLCO3A1, TGOLN2, CD44, CD109, GRN, IGF2R, CREB3L1, BTN2A1, BTD, TNC, PRNP, SLC2A1, FKBP9, CDC50A, MPZL1, SLC4A2, FAM234A, PLBD1, LPL, LGALS3BP, TMEM106C, LGMN, RPN2, CELSR2, SDK1, ADGRG6, DKK3, VSIG10, GLT8D1, MAN2B2, NOTCH1, NAAA, LAMP1, GPR107, PLD3, ADGRL2, ST3GAL2, NOTCH2, FAP, CNNM3, LINGO1, KITLG, TOR1B, CD59, TSPAN31, IGFBP3, GALNS, TSPAN15, SEL1L3, ITGB2, B4GALT3, INHBB, LMBRD1, LRRC8A, TPCN1, C1GALT1C1, PTGFRN, LRRC8B, P4HA1, ABCC5, ACVR2A, SLC12A9, CRTAP, TXNDC16, CD151, UGT8, EXT2, PLA2G15, MGAT5, PIEZO1, SLC9A7, TNR, RCN1, BMPR2, TMED4, TXNDC11, SCN1B, FBLN7, ITGA4, ATG9A, SLC39A6, ANO6, SPRING1, PRG4, HMGCR, S1PR1, TMEM9, LMAN2, P3H2, CHRDL1, GBA1, LRP8, CLCN2, S1PR3, CNTN1, THBS3, CILP, SGCE, TSPAN9, EPHB2, TXNDC15, LMF2, C19orf38, SEMA4B, SSR1, GLA, SLC38A1, SLC1A5, SORCS2, MGAT4B, CRELD2, ELFN1, NCSTN, ADORA2B, SLC45A4, SLC23A2, WNT5B, GINM1, OGFOD3, DCBLD1, BSG, CPE, SELENON, GALNT18, SLC1A4, CHST10, EOGT, RFNG, NCLN, PSAP, S1PR2, ADRA2C, ACTG1, MASP1, LAMP2, SLC39A10, RTN4R, CLCN5, ST6GALNAC6, HRH1, CILP2, POFUT3, ITGB3, CPZ, SEMA3F, MINPP1, TFPI, POGLUT2, APMAP, AMIGO1, IL7R, GPM6A, PLXNA1, MBTPS1, ITFG1, TNFRSF8, FAM171A2, TSPAN3, MILR1, NECTIN2, MAN2A1, PTPRM, FAT1, FUT4, HGSNAT, FUCA2, RYK, NT5E, TMEM181, P4HTM, PANX1, TGFB1, EPHA2, PTPRK, F3, HLA-B, ERVMER34-1, PLAUR, CD46, POFUT4, SLCO4C1, ADORA1, SLC6A8, PCDHA5, SLC12A6, LCAT, SLC6A9, SERPINB7, FGFR1, FAM174A, CDH15, SUSD2, BST2, ADAMTSL4, CNTNAP1, STT3A, CDH2, HSP90B1, ATP1B1, NDST2, TSPAN4, ECM1, CTSC, CHST3, DAG1, ERO1A, SEZ6L2, FAM174B, FKBP10, COLGALT1, BPNT2, GALNT11, POGLUT1, MRC2, WNT5A, HLA-C, ATF6, NUP210, MCAM, TMEM87A, AGRN, RNF175, ITPR1, GOLM2, CREB3, JKAMP, ACVR1, ANPEP, NAGA, PON1, SMPDL3B, CDH4, FLRT2, PKD2, SPPL2A, PNPLA6, CLDND1, LY6K, EXT1, PIGS, ABCC1, CPNE4, BSCL2, SV2B, NTN1, EMB, SCARB2, THBS1, POFUT1, ICAM2, DNER, SLC12A5, TM2D3, NOP56, IGF1R, CTSV, ITGA5, SV2A, AXL, VSIR, CHST12, TIMP1, APP, GPC3, ASPN, ICOSLG, ACVR2B, SUN2, TYRO3, OSTM1, SLITRK4, B4GALT6, TMEM63A, IGSF8, ADAM9, LAMA4, MST1R, ATP6AP1, TGFBR2, SIAE, ITGA7, GNS, CSF2RA, HS6ST2, CD58, HSPA13, CD82, COL12A1, CD47, CREB3L2, CCDC80, SLC46A1, FSTL1, OSMR, COL5A3, SSR2, QSOX2, SULF2, SEMA4D, PTPRS, PLOD3, CHPF2, SLC6A6, STIM1, POMT2, LAMA5, IL27RA, MERTK, CTSB, SLC6A15, ADAM17, LIPA, OS9, CALU, B3GNT2, TOR4A, ITGA2, HLA-A, LAMB2, FOLR1, LRRC15, CPD, IL10RB, TMEM87B, EPHB1, DGCR2, FBN1, SLC43A3, CADM4, PBXIP1, GPR161, CLPTM1, GNPTG, CHST6, CD55, TMEM248, RXYLT1, ADAM15, FKBP14, EXTL2, ANGPT1, M6PR, LRRC4B, SEL1L, F11R, COL6A2, ANTXR1, GNPTAB, GLB1, TMED9, HS2ST1, QSOX1, GFRA1, SLC7A1, CHST2, SLC15A4, FBLN1, LRRC8E, NCAM2, ICAM1, PTPRA, GREM1, EPHB4, CSPG4, SLC9A6, CSPG5, SLC29A1, PCDHA12, NRP1, COLGALT2, BST1, A4GALT, IGSF1, GOLM1, ITGAV, SUCO, PLPP3, DSG2, TMEM200A, IFNGR1, SRSF3, GLMP, SUMF2, ASAH1, LPAR3, CD164, ADCY9, TPP1, MIA3, EFNB3, ICAM5, ITGA3, TMEM132A, FKRP, ALG9, ABCA2, ENTPD7, SYPL1, SCARB1, SLCO4A1, NECTIN3, PON2, CTSF, ROBO1, TSPAN13, CD40, CLEC1B, SLC13A5, PLXND1, TMEM219, SUMF1, MYORG, CELSR1, B3GLCT, NPC1, SCARF2, FGA, MAML2, TOR2A, ATP1A2, PDGFRB, CLPTM1L, SCAP, PRSS23, ITGA6, ASPH, P3H4, CLCN3, CDH3, CXADR, MFAP5, RNF149, MAN2A2, IL17RA, SLC44A2, FN1, TTYH3, ITGB5, SLC12A2, EMP3, EPCAM, ATP1B3, LRP11, S1PR5, CREG1, DNASE2, NDST1, CDH5, PTPRG, FAM171A1, SEMA3E, F2R, CHST11, ITGA1, TMEM179B, SLC4A7, EMP1, ATRN, GAA, CDH13, ADAM10, FBN2

Column: oncotarget-08-13413-s006.xlsx-B-1525_SITES-Gene_names
Caption: LC-MS/MS. A total of 1550 N-glycosites were identified, which mapped to 749 protein groups (**Supplementary Table 5A**)
Genes (723): SPINT2, ERO1B, MST1R, ICOSLG, PLOD1, PRCP, SUSD2, POGLUT2, COL6A2, LPAR3, ELFN1, TTYH3, S1PR3, DPYSL2, FGL2, ELFN2, FBLN2, SSR2, SERPINE2, FUT4, PLVAP, CDH3, IL6ST, EOGT, MCAM, TMEM106C, TM9SF1, ST3GAL2, EMC1, ERGIC2, SLC45A4, PODXL2, PLAU, ATRN, CHST12, PRG4, MIA3, PCDH9, ICAM2, CLU, SLC9A6, ITGA6, S1PR5, TSPAN3, MRC2, CRIM1, JKAMP, PLXND1, SLC43A3, SIRPA, CLPTM1L, PLTP, TMUB1, ATP1A2, SEMA3D, ANTXR2, LIPA, BTD, CD58, MILR1, ADORA2B, HSP90AB1, EMB, TPP1, ENTPD7, HSP90B1, MME, ICAM1, CNTN1, COL12A1, SLC11A2, EFNA5, AMIGO1, SLC1A5, KIRREL1, CHRDL1, ECM1, TMEM87A, SULF2, NOMO1, CHST6, CORO1C, CPZ, ESAM, OGN, SIL1, CSPG5, SIDT2, ADAM19, SMPDL3B, SLC4A2, RTN4R, SUMF2, GLMP, BST1, IGDCC4, THSD1, SLC26A2, TYRO3, ITFG1, EXTL2, A4GALT, CREG1, PKD2, ACVR1, PGAP6, IFNGR1, ATP1B3, EFNB1, NAGLU, EPHB2, CD109, ANTXR1, TMEM219, CTSV, B3GLCT, BGN, NTN1, C1orf159, NAAA, CD46, SDK1, ICAM5, ABCA2, SLC6A9, CD47, COL2A1, LCAT, BDNF, RFNG, LAMP1, TM2D1, EFNB3, POGLUT1, PLBD1, ADAM17, ADCY9, LMAN2, LGMN, P3H2, FGFR1, GNPTG, SLC2A1, WNT5B, YIPF3, TGFBR2, POFUT2, TMTC3, PPIB, ENG, PCDH7, THBS3, PBXIP1, NOTCH1, ACTG1, DSG2, CHST3, PLA2G15, SLC2A13, TMED9, SLC6A6, TNFRSF1A, MAN2B2, HLA-A, ADORA1, RNF175, MCOLN1, ECE1, SEMA3F, LRRC8E, FKBP9, TSPAN13, SEMA4C, MELTF, CACNA2D1, FBN1, CTSC, NOG, B4GAT1, MRGPRF, NPC1, DKK3, FLRT2, CLN5, LMBRD1, PDGFRB, DPP7, POGLUT3, SPRING1, DNASE2, GXYLT1, CADM2, SUN2, PTGFRN, SGCB, SMPD1, NT5E, GALNS, ST6GALNAC6, CHST10, STT3B, FGFRL1, IGSF1, GALNT11, NCLN, CD70, ERBB2, ANPEP, TXNDC15, CD63, SLC39A10, FAT1, VSIR, GPR107, ALG9, CLDND1, SLC23A2, PLD3, NAGA, S1PR2, LAYN, TM2D3, TMEM87B, CHST2, LAMB3, IGF1R, MYORG, SV2B, GPC1, RNF13, CHST7, CD82, DCBLD2, CLCN2, LINGO1, PVR, SEMA4D, DGCR2, PTPRF, PON2, TFRC, PTPRG, PTTG1IP, NCSTN, GPC3, SEL1L, ENPP1, EPHB4, PTK7, FBN2, ADGRL2, GBA1, GUSB, IL17RA, SLC1A4, ABCA3, PEMT, PANX1, CTSL, PON1, ACVR2A, DCBLD1, SLC9A7, SIAE, ASAH1, CD274, TMEM132A, ADAM9, ADAMTSL4, PRNP, SLC12A2, GNPTAB, TNR, LAMP2, LAMA1, TMEM67, NPTXR, EPHB3, HMGCR, GGH, PLAUR, FBLN7, MICA, CDH15, CD44, OGFOD3, TOR4A, HYOU1, CPQ, LY75, PTPRM, EPHA2, PCDHA6, TGOLN2, CDH13, SLCO4A1, TXNDC11, STS, F3, SLC3A2, HEG1, UGT8, PLOD2, TOR1B, ADGRA3, BPNT2, CLDN12, LRPAP1, C1QTNF3, CSF2RA, MICB, CREB3, LDLR, SLC12A9, ITGB8, CXADR, PPT2, FN1, ATP6AP1, EFCAB14, POFUT1, GOLM1, WNT5A, CRELD2, TMEM200B, ADAM15, P3H4, OS9, ITGB4, AXL, HYAL2, CDH5, FUCA2, PACC1, CLN3, GOLM2, EXT1, ITGA3, HEXA, GGT7, FAM174B, POFUT3, ATG9A, NECTIN3, FAM174A, CD164, NDST2, LRRC4B, ACE, HS2ST1, P2RX4, CALU, CD59, THBS2, MGAT5, PCDHA5, LAMB1, ITGA4, BST2, FOLR1, B3GALT6, DSC3, APP, APMAP, SERPINB7, TMEM179B, PCDHGC3, SEMA3E, FMOD, TOR2A, ITGA5, ENTPD4, PNPLA6, ADRA2C, HLA-DQB1, PSG9, CLMP, MFAP5, L1CAM, SLC7A1, QSOX2, SLC12A5, SLC6A8, LTBP4, LAMB2, HLA-C, HLA-B, NECTIN2, LSAMP, NUP210, SCARA3, MGAT4B, HGSNAT, TMEM63C, CPM, COLGALT2, GALNT1, IGFBP3, FKBP10, DAG1, IL36R, LY6K, TIMP1, ITGB5, COL6A1, CANT1, SLC36A4, CADM4, FGA, FLT4, RNF149, GLA, ST6GALNAC4, SUSD1, SPPL2A, GREM1, LMF2, BMPR2, ACVR2B, EFCAB8, SGCE, CNNM2, PSAP, BSCL2, LNPEP, CRTAP, OSTM1, CDH2, TGFB1, SLC6A17, CD83, SLC6A15, LAMA5, GLB1, CD55, TNC, SLCO4C1, PLXNB2, MPZL1, SLC35A5, POFUT4, NEU1, CEACAM1, SUMF1, CADM1, RYK, GNS, SLC39A14, CREB3L2, SLC46A1, GINM1, ASPH, PLXNA3, CPE, PIP, CELSR1, TMEM245, TSPAN31, ADAM10, ANO6, GPR176, FAS, TNFRSF8, MFGE8, INHBB, NECTIN1, EPCAM, ROBO1, SV2A, NEO1, F11R, TWSG1, ATP6V0A1, SCARB1, DSC2, CHST11, SLC4A7, HS6ST2, NCR3LG1, SCAP, ALPL, HSPG2, HSPA13, ST3GAL4, MASP1, SLC38A1, HPSE, HLA-DRB1, HRH1, PRSS21, F11, EMC10, MMP1, S1PR1, PODXL, ATP6V0A2, ABCC1, TSPAN4, TMEM9, ABCB1, CILP, GALNT18, ITGAV, GLT8D1, MBTPS1, CDH4, FSTL1, FAP, NID2, AGRN, VSIG10, LAMA4, GFRA1, SORT1, POMT2, B3GNT2, ULBP2, TPCN1, OSMR, LRP1, GAA, SHISA9, LRP10, LAMC1, NEGR1, SUCO, TMEM131, EMP3, SEMA3C, TSPAN9, P4HTM, OPCML, CNNM3, PCYOX1, SLC2A4, SEMA7A, PIEZO1, OLFML3, CTSA, MSLN, ITGA2, CD276, TMEM106B, PLPP3, SYPL1, TFPI, TM9SF3, GLG1, SCARB2, SLC39A6, FAM171A1, TENM3, GRN, IGSF3, CILP2, ITGB1, B4GALT6, CHPF2, PPT1, SEL1L3, FKBP14, MAN2A2, STIMATE, PLPP1, IL27RA, MAN2B1, TFPI2, TSPAN6, GDPD5, ERO1A, TXNDC16, SSR1, TNFRSF21, TSPAN15, EMP1, SLC8B1, NCAM2, MINPP1, QSOX1, C19orf38, FKRP, THBS1, ITGA7, GPM6A, MET, ERVMER34-1, C11orf24, NDST1, ANGPTL6, PLAT, ERBB3, ITGB2, CD151, CPD, ADGRG2, SCN1B, NOP56, FKBP7, JAM2, ITPR1, SEMA4B, CPVL, PCDHGB4, LRRC15, FBLN1, ACP2, DNER, PIGR, CSPG4, CLEC1B, LTBR, SLCO3A1, CREB3L1, LAMP3, ACTB, PRSS23, CCDC80, SEZ6L2, CLPTM1, STIM1, NCAM1, INSR, EGFR, VASN, RPN2, CTSF, EXT2, PTPRJ, SLC44A2, FGFR3, SPPL2B, PCDHA12, EFNA4, SLC22A5, P4HA1, PRKCSH, LPL, KITLG, CNTNAP1, IL7R, BMP1, BCAM, FAT4, NPC2, EPHB1, SCARF2, TMEM248, PIGS, LRP8, CLCN5, IL1RAP, BTN2A1, IFNAR1, CDC50A, MAN2A1, GPR161, SLIT2, RCN1, CNNM4, ADGRG6, CELSR2, ASPN, SLC15A4, STT3A, CTSB, PTPRA, NRP1, ALCAM, LRP11, ATF6, TMEM63A, SLITRK4, M6PR, TPBG, ANGPT1, F2R, ATP6V0E1, LRRC8A, TOR1AIP2, ENPP4, ITGA1, MERTK, PLOD3, LRP12, IKBIP, CEMIP2, GGT1, TMED4, PTPRK, ARSB, SORCS2, APLP2, PTPRB, LOX, LGALS3BP, CD40, IGSF8, IGF2R, B4GALT3, PTPRS, TMEM181, CCDC126, LRRC8B, SLC13A5, RXYLT1, COLGALT1, SELENON, ERLIN2, FZD9, ATP1B1, NBL1, COL5A3, FAM171A2, ABCC5, PLXNA1, SLC29A1, GRIA2, FUCA1, PLBD2, BSG, TTC17, GPR39, LRP4

Column: oncotarget-08-13413-s006.xlsx-F1-Gene_names
Caption: LC-MS/MS. A total of 1550 N-glycosites were identified, which mapped to 749 protein groups (**Supplementary Table 5A**)
Genes (629): PANX1, B3GNT2, SLC12A2, CD109, SLC2A4, PRSS21, HSPA13, PRG4, TYRO3, QSOX1, SSR1, LRP12, S1PR3, TGFB1, ERBB3, SUCO, EFNA4, TMEM181, DGCR2, MCAM, MFGE8, FZD9, FUCA2, MST1R, ITGB1, TPBG, LGALS3BP, GPR176, JKAMP, SLC23A2, CEACAM1, ERO1A, LTBP4, PCDHA12, SLITRK4, BST1, POFUT3, P2RX4, COL12A1, BPNT2, GNPTAB, CHST11, BSCL2, LDLR, SEMA7A, ARSB, CREG1, MELTF, PCDH7, STT3B, KIRREL1, C19orf38, COLGALT2, TNC, TMTC3, SEMA3D, GLA, SLIT2, HEXA, AMIGO1, EFNA5, FAP, MRC2, MGAT5, SPPL2B, FUT4, ADAM10, JAM2, PCDHA6, CEMIP2, COLGALT1, CD63, NAAA, HLA-DQB1, NECTIN3, SLC11A2, CADM4, FSTL1, ANTXR2, CPD, CXADR, GLMP, SPPL2A, IL1RAP, SIDT2, ACTG1, CD70, THBS2, FGFR1, ST3GAL2, EMC1, HS2ST1, TM9SF1, IKBIP, FAM174A, SIRPA, PLPP1, P4HA1, LAMB3, TSPAN4, TMEM219, GXYLT1, ITGA5, HGSNAT, LIPA, EXT1, CADM1, TNFRSF1A, LAMA1, PNPLA6, CACNA2D1, GDPD5, CHST7, IL36R, PLA2G15, PCDHGB4, OSTM1, STIM1, TMEM87A, PRNP, EFNB3, ALPL, TXNDC11, TMEM248, TMEM131, ATP6V0E1, TMEM132A, TMEM63C, MASP1, ITGB2, CNNM3, SULF2, TNFRSF21, CPM, CILP, NOTCH1, ATG9A, ATP6AP1, ADAMTSL4, IL7R, SV2A, FBN1, TXNDC15, MSLN, PLOD3, GINM1, LAMB1, ATP1B1, C1QTNF3, TSPAN3, PSG9, CNNM2, SLC15A4, LTBR, NDST1, HLA-C, P3H2, CDC50A, ADGRG6, TMEM87B, WNT5B, PTPRJ, PTPRM, SLC26A2, APP, HSP90B1, BTN2A1, INHBB, IL17RA, GGH, SEL1L, MAN2A1, CTSA, MPZL1, PLAU, GUSB, YIPF3, LOX, CPVL, ST6GALNAC4, SLC3A2, LCAT, SEMA3E, SUSD2, GLG1, EFNB1, CCDC80, VSIR, MBTPS1, CNTNAP1, AXL, F11, EFCAB14, NOMO1, ATP6V0A1, CLEC1B, B4GALT3, SLC9A7, LRPAP1, CANT1, SLC36A4, ICOSLG, B4GALT6, PVR, PLBD1, ABCB1, RFNG, ERO1B, FKBP14, CD46, GRN, FLT4, B3GALT6, PON1, HSPG2, TSPAN15, UGT8, NOG, PPIB, THSD1, STT3A, THBS3, M6PR, THBS1, INSR, RNF13, RTN4R, IFNGR1, CD59, MRGPRF, TNR, ITGA1, DPP7, ERBB2, PCDH9, ADAM15, CNNM4, SLC2A13, SLC1A5, FKRP, SMPDL3B, SGCE, MME, ITGB5, TOR1AIP2, ITFG1, ENPP4, ITGA4, SLC8B1, FAS, SLC12A9, EMP3, COL6A2, NECTIN2, BGN, EPHB4, IGF1R, LMAN2, BMP1, B4GAT1, CTSB, MYORG, EGFR, NPC1, CTSL, SHISA9, PTPRA, NCSTN, PODXL2, ATRN, PTPRF, CHST3, EPHB1, CSF2RA, MICB, HLA-B, CD55, SIL1, MAN2B1, MICA, PPT1, MCOLN1, FAT1, LY6K, OSMR, BMPR2, PTPRB, PRCP, PTPRG, GALNS, SV2B, ICAM2, PIGS, PON2, CDH2, ANTXR1, L1CAM, PLVAP, NCAM2, POGLUT3, PTK7, F3, HSP90AB1, ERVMER34-1, PEMT, CD276, ITGB8, SLC6A15, PRSS23, GPC3, SCARB1, APLP2, CTSC, AGRN, SERPINB7, SLC29A1, TMUB1, ITGA6, C1orf159, MERTK, CADM2, GGT1, ITGB4, GLB1, RCN1, PGAP6, ADCY9, SEMA4B, EPHB2, HLA-A, SEL1L3, ASAH1, SLC39A6, GGT7, PIEZO1, CD151, PRKCSH, ROBO1, POGLUT2, DSG2, PLOD1, SLC6A8, ADAM17, HLA-DRB1, COL6A1, CTSV, SCARB2, EPCAM, TOR1B, TMEM245, CLDND1, CD274, ASPH, LGMN, HYOU1, NAGA, SLC9A6, NCAM1, ASPN, BCAM, ICAM5, GPC1, CCDC126, TMEM67, ANGPT1, MINPP1, CD164, MET, NECTIN1, ELFN2, BTD, NT5E, MFAP5, SLC2A1, ITGAV, ENTPD4, NRP1, CRIM1, GPR107, TMEM179B, S1PR5, IGSF8, CHRDL1, GOLM2, APMAP, TTYH3, DAG1, TM2D1, A4GALT, ICAM1, LY75, CRTAP, LNPEP, FOLR1, SLC43A3, TTC17, ATP1B3, NID2, DCBLD2, CHST12, LRRC15, CLPTM1L, LAMP2, ABCA2, PLXNB2, FBN2, TNFRSF8, LAMC1, P4HTM, OGFOD3, SUMF1, ADAM9, ENG, LAMA5, ALG9, PLAT, COL5A3, CD58, CD83, CALU, CREB3, SPRING1, POFUT2, TMED9, SLC4A7, PTGFRN, ULBP2, GBA1, DKK3, PLTP, CDH13, TGFBR2, FGA, TFRC, CLMP, SEMA4D, PLXNA1, FUCA1, FKBP9, SLCO3A1, CELSR1, SORCS2, STIMATE, SEMA3F, TM2D3, IGSF3, GAA, NCLN, CREB3L2, FLRT2, IGFBP3, FN1, TMEM106C, HMGCR, ITGA3, LMBRD1, NUP210, TM9SF3, SLCO4A1, FGFRL1, ACVR2B, CLCN5, PLBD2, EMP1, LAMP3, SLC12A5, F2R, SCARF2, IL6ST, NEU1, CPQ, NOP56, MILR1, CD47, SLC6A17, TOR2A, SDK1, ACE, HEG1, PLXNA3, NEO1, EXTL2, ITGA2, NTN1, SCAP, CLPTM1, ABCA3, CD40, HPSE, IGDCC4, LRRC8E, TSPAN9, SEZ6L2, MGAT4B, SLC46A1, GPR39, FKBP10, CTSF, NBL1, KITLG, ABCC1, TIMP1, POGLUT1, LMF2, SGCB, SLC39A14, DNASE2, RYK, SSR2, FAT4, SLC35A5, PTPRS, ERLIN2, ECE1, MAN2A2, QSOX2, DCBLD1, FGL2, TOR4A, TMED4, LPAR3, TSPAN6, POFUT4, LPL, POMT2, LAYN, SLC6A9, ANO6, CD82, SORT1, EXT2, GREM1, NAGLU, TWSG1, ADGRL2, CD44, ACTB, GOLM1, CRELD2, PTPRK, NEGR1, FBLN2, CLU, IFNAR1, ACVR1, ALCAM, RXYLT1, SEMA4C, MAN2B2, GNPTG, SLCO4C1, CNTN1, B3GLCT, TSPAN13, BSG, EPHA2, BST2, IGF2R, ADGRG2, EOGT, S1PR2, TMEM63A, ACP2, NCR3LG1, SCARA3, POFUT1, HS6ST2, C11orf24, HRH1, SEMA3C, OGN, HYAL2, RNF149, SYPL1, EMB, TMEM9, ANGPTL6, ADAM19, SLC6A6, ECM1, ABCC5, GLT8D1, PTTG1IP, ITGA7, ELFN1, ANPEP, DSC2, PLAUR, CLN5, LRP1, PODXL, TPP1, SERPINE2, S1PR1, MIA3, ITPR1, TFPI, ADORA1, PLOD2, PACC1, FAM171A2, VASN, CHPF2, CLDN12, SLC22A5, PLD3, PPT2, ACVR2A, TFPI2, SLC1A4, SUN2, TPCN1, LAMP1, ENTPD7, LAMB2, ATP6V0A2, LRRC8A, IL27RA, GNS, SLC44A2, CSPG4, LRP10, ST3GAL4, PSAP, PCYOX1, PBXIP1, SLC7A1, DSC3, GPR161

Column: oncotarget-08-13413-s006.xlsx-F2-Gene_names
Caption: LC-MS/MS. A total of 1550 N-glycosites were identified, which mapped to 749 protein groups (**Supplementary Table 5A**)
Genes (649): PTPRG, FN1, MERTK, GPC3, IL6ST, ITGB1, BMPR2, TXNDC11, LPL, TNC, FAT4, PLAUR, HYAL2, ATP6V0A2, TMEM181, BTD, EMP3, ITGA6, MYORG, S1PR5, CPM, INHBB, CCDC80, CPQ, CPD, COL12A1, CADM4, RXYLT1, TSPAN31, IL7R, SLC43A3, PKD2, SLC39A6, IL36R, CDH5, MCAM, ADORA2B, ANGPTL6, ITGAV, PTPRJ, SLC2A4, LY6K, PIEZO1, PTK7, NPC2, DNER, TTYH3, TGFBR2, APMAP, CTSV, TMEM63A, ECE1, CCDC126, LGMN, PCDHA6, FMOD, GPR176, MAN2B2, PCYOX1, MFGE8, ITGB2, TOR4A, NAGA, CD164, SCAP, ANO6, SSR2, AGRN, HSPG2, MIA3, ITGA4, SLC1A4, RFNG, CRELD2, LAMA5, HSP90B1, DPP7, NOG, NOTCH1, NPC1, TMEM248, MCOLN1, CLMP, IGF1R, TMED9, TNFRSF8, PRSS23, DCBLD2, ATF6, GAA, ITGB8, ATP6AP1, TM9SF1, SMPDL3B, PTPRB, LTBP4, EFNB3, ADAM10, TOR1AIP2, TSPAN15, VSIG10, HYOU1, MPZL1, FUCA2, TGOLN2, SERPINB7, DNASE2, SLC4A7, ATRN, CD276, ENTPD4, LRP4, CD83, TWSG1, LMBRD1, GBA1, PGAP6, SERPINE2, CHST3, ENG, ENPP4, CDH2, ITFG1, LAMP3, PPT2, PIGR, ABCA3, CTSF, LPAR3, SULF2, SLC11A2, COL6A2, TXNDC15, CREB3, ASAH1, DCBLD1, INSR, LRP10, GGT7, TMUB1, FBN1, SIDT2, ELFN2, PLAU, ADGRG6, ACVR1, CREB3L1, TTC17, EMB, POGLUT2, STIMATE, HLA-DRB1, KITLG, TMEM9, OSTM1, SLC12A2, PTPRK, CNNM2, ABCC1, CACNA2D1, NAGLU, JKAMP, LGALS3BP, FAT1, SLC2A13, LAMP1, HRH1, EMC10, PTTG1IP, TXNDC16, COLGALT1, GGH, THBS1, FOLR1, SLC22A5, LAMB2, ITGA1, TMEM106C, SEMA3E, SMPD1, CRIM1, ASPH, TMEM132A, PVR, ITGA7, EFCAB14, CRTAP, EFNA4, ACVR2B, FKBP10, DSC2, CXADR, SLC12A5, CDC50A, MAN2B1, SLC23A2, SLC35A5, ELFN1, TSPAN3, PRNP, ABCB1, CLCN5, TGFB1, GGT1, SUCO, IL27RA, ITGB5, PIP, OSMR, ATG9A, CD151, AMIGO1, B4GALT3, PSG9, MILR1, EXT1, ADAM17, NCR3LG1, ADAMTSL4, SV2A, SLC6A15, PTPRF, C19orf38, SPPL2B, SPPL2A, ULBP2, HMGCR, TOR1B, CD109, LRP12, PLBD2, CHST2, MBTPS1, NAAA, CPZ, SHISA9, BCAM, CD44, FSTL1, CD63, SLC38A1, ATP6V0A1, FLT4, TNFRSF1A, SLCO3A1, TNR, LMF2, FAS, PANX1, CHST10, P3H4, BPNT2, CSF2RA, HLA-DQB1, CLU, CREG1, PCDH7, IL17RA, L1CAM, FAM171A1, ADGRL2, COL2A1, QSOX1, BST2, PLXND1, CELSR1, FGFR1, FKBP9, FGA, CTSB, PLPP1, SGCB, LMAN2, PLXNA3, GLT8D1, SLC36A4, HSP90AB1, GUSB, PLAT, SEMA4B, EFNB1, SIAE, PLBD1, SLCO4A1, IL1RAP, TMEM106B, SLC4A2, FUCA1, PTPRM, P2RX4, MFAP5, FAM171A2, TM9SF3, SUMF1, LAMA1, P4HTM, CTSC, SLC46A1, SEMA3F, CLDN12, GNPTAB, GFRA1, EMC1, EPHB1, TPP1, ERLIN2, CLDND1, JAM2, GPR107, QSOX2, ECM1, FAM174A, TIMP1, MASP1, CNNM3, ICAM2, IFNAR1, HLA-A, ADAM19, GALNT11, GNS, F11, CNTNAP1, CD70, S1PR1, CLPTM1L, RNF175, ADORA1, PLA2G15, TMEM87B, P3H2, SLC44A2, APP, OS9, CORO1C, IGFBP3, TOR2A, EPHB3, CNTN1, SEMA3D, ICAM1, SDK1, CDH13, HEXA, FKBP14, SGCE, TMEM63C, RNF13, LRP1, PPT1, CNNM4, NUP210, SUSD2, SSR1, CADM2, B3GALT6, ATP1B3, NECTIN2, PCDH9, MGAT5, CLN5, SLC3A2, ARSB, C11orf24, NCAM2, THSD1, SCARF2, MICB, NEGR1, SEMA7A, B3GNT2, ADAM9, FBN2, HS2ST1, TFRC, TYRO3, ATP6V0E1, MINPP1, TMEM131, B4GALT6, ITGA2, SLC39A14, LY75, LAMP2, TMEM67, SLC15A4, EPHA2, SLC2A1, LNPEP, SCARB1, HEG1, FGL2, NTN1, EXT2, LAMA4, PCDHA12, EMP1, GLA, FKBP7, SPRING1, ERBB3, NEO1, SLC6A6, C1orf159, SLC45A4, POFUT3, GPR161, ADAM15, PLPP3, IFNGR1, DAG1, CREB3L2, PLVAP, PLOD3, FKRP, PON2, CD40, SEZ6L2, CTSL, CPVL, LAMB1, POMT2, TMEM200B, UGT8, WNT5B, LCAT, LRRC8B, HGSNAT, NECTIN3, MICA, IGDCC4, ABCC5, SEMA3C, PLOD2, POGLUT3, ANGPT1, LSAMP, B4GAT1, NRP1, KIRREL1, OGFOD3, SLITRK4, SORCS2, CD46, VASN, HLA-C, LRPAP1, BSG, NCAM1, EFCAB8, PBXIP1, SEMA4C, ITGA5, ICOSLG, TMEM245, ERO1A, PTPRS, ACTB, MST1R, PRSS21, EOGT, ANPEP, GLG1, SLC12A9, IKBIP, ERBB2, POFUT2, ANTXR1, POGLUT1, EPHB4, SLC7A1, STT3A, S1PR3, P4HA1, PEMT, ST3GAL4, CSPG5, GPR39, PLXNB2, TM2D1, EPHB2, ACTG1, PACC1, LIPA, F2R, PRKCSH, TPBG, SLC6A9, MRGPRF, SLC1A5, SPINT2, SV2B, CD55, SLC29A1, GALNS, PLOD1, CD274, NEU1, CD59, MGAT4B, PIGS, CALU, ROBO1, GINM1, ALPL, S1PR2, NBL1, MSLN, LRP8, NECTIN1, CHRDL1, ABCA2, HPSE, CTSA, TM2D3, BMP1, EPCAM, LRRC8A, FGFR3, SELENON, GXYLT1, SLC9A7, MAN2A1, EGFR, DSG2, PODXL, PLTP, PTPRA, SLC6A17, PSAP, ITPR1, GRN, ACP2, BTN2A1, NCSTN, PRG4, CD58, TPCN1, CD47, ENPP1, PLXNA1, GLMP, WNT5A, RCN1, ALCAM, SLC9A6, ADCY9, PNPLA6, DGCR2, PCDHGB4, ACVR2A, ERVMER34-1, SLC6A8, LAMC1, TMEM219, TMED4, YIPF3, AXL, IGSF3, SLCO4C1, COL5A3, TFPI2, CANT1, ATP1B1, CHST7, NT5E, IGF2R, A4GALT, POFUT4, GNPTG, CHST12, LRRC15, SLC26A2, SIL1, M6PR, LTBR, IGSF8, FGFRL1, GLB1, LAYN, SUN2, MRC2, CEMIP2, OGN, ICAM5, ST3GAL2, ADGRA3, TSPAN13, ITGB4, MELTF, GOLM1, TMEM87A, CLPTM1, PTGFRN, CHPF2, ERO1B, ADGRG2, BGN, RNF149, CD82, TMEM179B, MAN2A2, SEL1L, STT3B, ITGA3, COL6A1, MME, ENTPD7, MET, DKK3, F3, CILP, SORT1, FUT4, SCARB2, TSPAN6, TSPAN9, BST1, SIRPA, VSIR, OLFML3, NID2, PLD3, APLP2, HS6ST2, FLRT2, HSPA13, DSC3, NOMO1, CADM1, SLC8B1, THBS3, CHST11, GPC1, GREM1, SCARA3, C1QTNF3, GOLM2, PRCP, CSPG4, GDPD5, NPTXR, HLA-B, STIM1, SYPL1, TSPAN4, SEL1L3, PODXL2, EFNA5

Column: oncotarget-08-13413-s006.xlsx-R1-Gene_names
Caption: LC-MS/MS. A total of 1550 N-glycosites were identified, which mapped to 749 protein groups (**Supplementary Table 5A**)
Genes (628): SLC9A7, CLDND1, ENG, CLMP, B3GNT2, CD44, PGAP6, TYRO3, MAN2B2, BTD, IFNAR1, GPC3, MILR1, ACTG1, OLFML3, SLC43A3, CNNM4, SYPL1, POGLUT2, SLC1A4, MCOLN1, ESAM, UGT8, GRN, PTPRM, TTC17, GINM1, ATP6V0A2, STT3B, SLC2A1, ST3GAL2, GPR161, ROBO1, ENPP1, FAT4, INSR, FBN1, SLC12A5, P2RX4, NDST2, ATG9A, LINGO1, IGDCC4, PSG9, GALNT1, CEACAM1, NAGLU, SEMA4D, PNPLA6, CNNM3, WNT5B, NCR3LG1, HS6ST2, MFGE8, CPE, SLC6A6, ASAH1, LMF2, PBXIP1, ITGAV, PRKCSH, C1orf159, ERO1A, NCAM1, C19orf38, ENTPD4, FGFRL1, SDK1, GLT8D1, INHBB, ATP6V0A1, MCAM, TMEM106C, ADGRG6, SLC6A17, NTN1, SLC3A2, FAT1, SCAP, STIM1, ATP1B3, GUSB, TMEM219, LAMP2, SMPDL3B, PLPP1, LRP1, CHST12, OGN, EPHB1, FKBP7, ARSB, TFPI, NOMO1, CELSR1, ABCA2, S1PR1, TNFRSF8, B3GALT6, CLPTM1L, DSG2, ITGB5, APLP2, NECTIN2, SLC15A4, ADAMTSL4, TMED9, SLIT2, SLC29A1, LRP4, MST1R, AGRN, CD46, DSC3, CRIM1, SEMA3C, LAMA5, HRH1, STIMATE, WNT5A, LMAN2, GNPTAB, GOLM2, F3, TSPAN13, TWSG1, LAMB2, CLN5, ERBB2, NAGA, ANPEP, ASPH, SEMA4B, FUCA1, HEG1, PRNP, ABCB1, ABCC5, RNF175, CPM, FSTL1, TM2D3, MYORG, CD55, HS2ST1, FOLR1, LGALS3BP, NPC2, DKK3, EOGT, FBN2, POFUT3, PCYOX1, PLTP, ITGB2, CLPTM1, HYOU1, ADGRA3, TGFB1, ELFN2, PON1, HSP90AB1, LSAMP, TNR, PDGFRB, ITFG1, VASN, TSPAN15, MINPP1, SGCB, SLC6A8, COL6A1, FLT4, TGFBR2, CTSC, PLXNA3, ENTPD7, NID2, EMC1, LAMB3, LRP12, PSAP, PTPRF, CTSL, TSPAN3, OSMR, TMEM87B, TMEM245, EFNB3, PLOD2, SLC39A6, PCDHA12, LNPEP, B4GALT6, CREG1, PLAUR, TMEM132A, TM2D1, LAMP1, LPAR3, GPR176, ECM1, TMEM248, HSPA13, MPZL1, ICAM1, MERTK, APMAP, C1QTNF3, EFCAB14, LRRC8E, EMP3, ALPL, CPZ, FAM174A, HLA-C, TPP1, COL6A2, TXNDC15, PTPRS, HPSE, LCAT, POMT2, P3H2, IGF2R, NOG, MAN2A2, PLAT, SLCO4C1, BGN, CHST2, MICA, ANO6, SLC23A2, ATP6AP1, FAM174B, PLOD3, LTBP4, ACP2, GNPTG, FBLN7, LRRC8B, FKBP10, TMEM131, HSP90B1, SLC44A2, ADGRL2, CD59, CD58, NRP1, PACC1, DCBLD1, PIGS, NT5E, FKBP9, NEGR1, LY6K, LAMB1, ADAM19, CACNA2D1, PPT2, VSIG10, S1PR3, CD274, IGF1R, EXT2, THSD1, COLGALT1, TOR2A, CDH3, PLVAP, PTGFRN, HGSNAT, QSOX2, RXYLT1, OSTM1, BSG, LIPA, GALNT18, IFNGR1, MASP1, SUSD1, SEL1L, IL17RA, SEZ6L2, FGFR1, PLA2G15, MGAT5, EFNA5, SLC1A5, ELFN1, CLCN5, FBLN2, FKBP14, RNF149, PLXNA1, PEMT, SLITRK4, FKRP, PTTG1IP, HLA-B, ADGRG2, SLC6A15, TNFRSF1A, SPRING1, QSOX1, MME, SLC9A6, ANTXR1, ERO1B, ITGA4, DPP7, KITLG, ASPN, ITGA7, CADM2, ST3GAL4, MMP1, TMEM87A, MFAP5, TMEM9, SLC26A2, EPHA2, TENM3, CD276, GAA, NOTCH1, CTSA, LDLR, SLCO3A1, ABCA3, ITGB1, POFUT2, GBA1, CRTAP, IL27RA, HLA-DRB1, ITGA3, BST2, CLN3, ERGIC2, BTN2A1, LRP11, ACTB, TMUB1, S1PR2, IL1RAP, RTN4R, SLCO4A1, JKAMP, SPPL2B, SCN1B, SCARF2, TFRC, ADAM17, THBS3, SSR1, CHPF2, THBS1, CLU, MRGPRF, GOLM1, MAN2B1, GLB1, BST1, COL12A1, IGFBP3, AXL, RCN1, CD70, ITGA1, EFCAB8, CNNM2, NECTIN1, PLBD2, THBS2, GFRA1, MGAT4B, SLC39A10, ADCY9, PRCP, FZD9, STT3A, MSLN, CTSV, TFPI2, LAMC1, SIAE, LGMN, GLMP, CSF2RA, COL5A3, ICAM2, SEMA4C, TMEM63C, ABCC1, DNASE2, P3H4, NCLN, CDH13, NECTIN3, FGFR3, CSPG4, ALCAM, EMP1, SLC7A1, SUMF1, CD109, PRG4, LAMP3, ANGPTL6, SERPINB7, ITGA5, SPPL2A, LMBRD1, SEMA3D, LTBR, SLC2A13, CNTNAP1, SLC4A2, GNS, GLG1, ITGA6, JAM2, SIDT2, B4GALT3, LRPAP1, SORT1, MAN2A1, SUSD2, B4GAT1, SULF2, HSPG2, SV2A, GPR39, PTPRJ, TTYH3, NAAA, RPN2, PTPRG, CADM4, SLC12A2, IL7R, CPD, PODXL2, LRP8, IL6ST, LRP10, CCDC80, CXADR, SLC46A1, EPHB3, TIMP1, SV2B, SUN2, NUP210, POFUT1, PCDHA6, GGT1, TSPAN6, ATRN, PLXNB2, PRSS23, F2R, ICOSLG, P4HTM, NCAM2, CD82, PLAU, EGFR, ITGB8, HEXA, DGCR2, EXT1, GPR107, S1PR5, HLA-DQB1, CDH15, SLC12A9, PCDHGB4, POGLUT1, PTK7, HYAL2, GGT7, TM9SF1, CD47, EXTL2, GPM6A, ST6GALNAC4, GGH, ADORA1, ECE1, TMEM179B, VSIR, NEU1, SUCO, IL36R, EPHB2, GRIA2, DCBLD2, PCDHGC3, PPT1, EMB, PANX1, CDH4, TMED4, IGSF3, CPQ, GPC1, TPBG, SLC36A4, CDH2, MBTPS1, CRELD2, PLOD1, BMPR2, RFNG, COL2A1, ACVR2A, CILP, GXYLT1, IKBIP, FUCA2, PCDHA5, CDC50A, SLC22A5, DSC2, ERVMER34-1, CPVL, PCDH7, TMEM63A, SEMA3E, DAG1, HMGCR, KIRREL1, SLC39A14, CD63, CADM1, EPHB4, CHST3, ERBB3, CHST7, SUMF2, CEMIP2, SCARB2, IGSF8, ICAM5, EFNB1, PODXL, SLC35A5, MICB, LAMA1, SIL1, FAP, SEMA7A, LY75, ITGB4, TPCN1, LPL, CCDC126, TOR4A, IGSF1, ENPP4, SIRPA, FAS, NPC1, POGLUT3, TOR1AIP2, HLA-A, GLA, CTSF, ADAM9, PON2, PTPRK, ADAM15, LAMA4, ADRA2C, PRSS21, TOR1B, CILP2, SEMA3F, CTSB, SCARB1, ADAM10, BCAM, TM9SF3, ERLIN2, LAYN, TSPAN31, SERPINE2, STS, ACVR2B, FGA, TMEM181, CD151, SLC11A2, SLC2A4, SLC4A7, FLRT2, ULBP2, L1CAM, FN1, MELTF, NCSTN, PLXND1, BMP1, NEO1, MRC2, ATP1B1, CD40, BPNT2, ITGA2, TSPAN9, CALU, P4HA1, TSPAN4, PIEZO1, MET, SSR2, SLC8B1, PVR, OGFOD3, M6PR, TNC, CHST11, TXNDC11, CELSR2, FAM171A2
